Paper: PMC5683570
Source: Rummagene, which extracts columns of genes from supplementary tables. Genes are given as human symbols even where the study used another organism, and not in the table's order.

Column: 12885_2017_3711_MOESM5_ESM.xlsx-Validated_targets_inversely_exp-Unnamed_2
Caption: 49 DE miRNAs, we used miRWalk2.0 to identify their validated mRNA targets (Additional file **5**)  Validated target gene of the DE miRNAs in eBL compared to germinal center B cells. (XLSX 833 kb)
Genes (107): STAT3 H1-4 FMNL3 MAN2A1 H1-2 LDHA LNPEP MEF2C CCDC86 CMTM6 KLHL6 HNRNPA3 WDR74 ORC4 PIKFYVE ITSN2 H2BC5 BLTP1 TLE4 RABGAP1L ADISSP ITPR1 SRP68 LCOR OXNAD1 LPIN1 MACF1 CFLAR KATNAL1 SAMD8 VPS13B TEP1 IRGQ CDK17 NFAT5 H2BC12 RPAP2 TSPAN33 SFT2D2 INO80D ZBTB37 TRAF1 BMP2K SLC12A2 DMXL1 RAB8B LRRC37A2 BMP7 MIF MALT1 TTLL12 BRWD1 TMED8 SNX11 PABPC1 HERC1 HNRNPD SOX12 PAG1 TRAP1 VPS13C SLC35F5 TACC1 TXN TOP1 ATM FAM241A NLK LHFPL2 NUCLEOLIN NPM3 SOD2 TBC1D8B RAB11FIP1 UCK2 OPHN1 PCBP2 ANP32B RELT COPS6 DUSP2 GPATCH4 PCBP1 CD40 TFDP2 MYC DNAJC10 CYB561A3 FUS FKBP4 ZNF780A MTMR14 NT5DC2 ASB3 PHF6 SRM REL MYO1E ZNF277 PHC3 SULT1B1 ITPKB DCP2 BLOC1S6 SMG1 UGCG PIK3CG
